Paper: PMC11148107 (part 2 of 3)
Gene lists read by software from the paper's tables and supplementary files (Rummagene). Names were converted to human gene symbols, whatever the organism studied; row order is not kept.

Column: 44320_2024_37_MOESM5_ESM.xlsx-SNCA-KO_Ultracentrifugation-genes
Genes (744): ABCF1, ABHD6, ACAA1, ACAT2, ACIN1, ACOT9, ACSL1, ACSL3, ACTB, ADAM10, ADGRG1, ADNP, ADSL, AGO1, AGPAT5, AGRN, AHCYL2, AIMP1, AIMP2, AKR1B1, ALDOA, AMER2, ANKRD28, ANP32A, ANP32B, ANXA5, AP1B1, AP3B1, AP3B2, AP3D1, AP3M1, AP3S1, APEX1, APLP1, APMAP, ARFGAP1, ARGLU1, ARL1, ARL6IP4, ARL8A, ARMH3, ARPC1B, ARPC3, ASF1A, ASH2L, ASMTL, ATAD1, ATAD3A, ATP1A1, ATP1A3, ATP1B1, ATP1B2, ATP1B3, ATP5F1C, ATP5IF1, ATP5ME, ATP5MG, ATP5MK, ATP5PB, ATP6V0C, ATP6V1H, ATRX, B3GALT6, BASP1, BCAP31, BCAS2, BCLAF1, BIRC6, BRD4, BSCL2, BSG, BTBD17, BTF3, BZW1, CADM4, CALD1, CALR, CAPZA2, CARHSP1, CAT, CCAR1, CCDC22, CCDC9, CD151, CD2BP2, CD47, CD59, CD81, CDC73, CDIPT, CDK2, CDK6, CDKAL1, CELF2, CELF4, CEP170, CETN2, CFAP20, CFDP1, CFL1, CFL2, CHCHD3, CHCHD6, CHD8, CHLSN, CHMP1B, CHMP4B, CHP1, CIAPIN1, CKB, CKMT1A, CLIC1, CLIP1, CLIP2, CNBP, CNOT1, CNOT3, CNOT9, COASY, COG3, COTL1, COX17, COX6B1, COX6C, COX7B, COX7C, CPLX2, CPSF1, CRABP1, CRIP2, CRMP1, CRYZL1, CSNK2A1, CSTB, CSTF1, CSTF2, CTPS2, CTR9, CXADR, CYB5B, CYBC1, CYC1, DACH1, DBI, DBN1, DCX, DDB1, DDR1, DDRGK1, DDX18, DDX24, DDX47, DDX50, DEK, DHX29, DIP2C, DLD, DLG4, DMXL2, DNAJB6, DNAJC19, DNAJC5, DPYSL3, DST, DTD1, DYNC1LI2, DYNLL1, DYNLT1, EBP, ECPAS, ECSIT, EDC3, EDF1, EDIL3, EEF1A2, EEFSEC, EFHD2, EFNB2, EFNB3, EIF3A, EIF3B, EIF3C, EIF3D, EIF3E, EIF3F, EIF3G, EIF3H, EIF3I, EIF3J, EIF3K, EIF3L, EIF3M, ELAVL2, ELMOD2, ELP3, EMD, ENAH, ENDOD1, ENO1, ENO2, ENSA, EPB41L3, EPB41L5, ERGIC1, ESD, EWSR1, EXOC2, EXOSC5, EXOSC6, EXOSC8, EXOSC9, EXTL2, FABP3, FABP5, FABP7, FAM3C, FBXO2, FEN1, FGFBP3, FKBP1A, FKBP3, FLAD1, FLOT1, FLRT3, FSCN1, FUBP1, FUT8, G3BP1, GALNT2, GAP43, GAPDH, GAPVD1, GAR1, GCN1, GDI2, GET4, GHITM, GLIPR2, GLYR1, GNAI1, GNAI2, GNAI3, GNAO1, GNB1, GNG4, GNG5, GNL2, GOLGB1, GPALPP1, GPC1, GPC2, GPC4, GPC6, GPI, GPM6A, GPRIN1, GRAMD1A, GRIA2, GSS, GSTA4, GSTM2, GSTP1, GTF2F1, GTF2F2, GTF3C2, GTPBP4, GUCY1A2, GYS1, H1-1, H1-10, H1-2, H1-5, HAUS5, HAX1, HDGF, HDGFL2, HEATR5B, HECTD4, HEXA, HIBCH, HINT1, HINT3, HMGB1, HMGB2, HMGB3, HMGCS1, HNRNPA1, HNRNPD, HNRNPK, HNRNPM, HNRNPU, HOOK3, HP1BP3, HS2ST1, HSDL1, HSP90AA1, HSP90AB1, HSPA4, HSPD1, HSPE1, HTATSF1, HTRA2, IBA57, IDH3B, IGF2BP2, IGHMBP2, IK, ILKAP, INA, INTS1, IPO9, IQGAP1, ISOC1, IST1, ITGAV, ITPA, IVD, IWS1, JMJD6, JPT1, KHDRBS1, KIAA0513, KIF4A, L1CAM, LAMC1, LAMTOR2, LARP7, LASP1, LDHB, LEO1, LPCAT1, LPGAT1, LUC7L, LUC7L3, LY6H, LYAR, LYPLA2, MAP1A, MAP1B, MAP2, MAP2K2, MAP3K4, MAP4, MAP6, MAP7D1, MAPRE1, MAPRE2, MARCKS, MARCKSL1, MBLAC2, MBOAT7, MCMBP, MDH1, MDK, MEAK7, MED17, MED18, MED28, METTL5, MEX3A, MICAL1, MIF, MOB4, MPC2, MPZL1, MRPL11, MRPL21, MRPL28, MRPL30, MRPL38, MRPL39, MRPL40, MRPL45, MRPL46, MRPL53, MRPS17, MRPS23, MRPS6, MSI1, MSMO1, MT-ATP8, MT-CO2, MT-ND4, MTCH2, MTDH, MTPN, MVK, MXRA7, MYEF2, NAP1L4, NARS2, NASP, NAT14, NBAS, NCAM1, NCAPH, NCSTN, NDUFA11, NDUFA13, NDUFA7, NDUFAF4, NDUFB10, NDUFB11, NDUFB5, NDUFV3, NECTIN1, NEDD8, NEGR1, NES, NFKB2, NFXL1, NLN, NME1, NNAT, NOLC1, NOVA1, NPLOC4, NPM1, NPTN, NRF1, NRXN1, NRXN2, NSUN2, NT5DC3, NUCLEOLIN, NUDT2, NUDT21, NUP107, NUP210, NUP54, OCIAD2, OPCML, OSBPL5, PACS1, PAF1, PAFAH1B3, PAK1, PARK7, PBK, PDCD4, PDCL, PDCL3, PDE4DIP, PEA15, PEBP1, PFDN1, PFDN4, PGAM1, PGK1, PIGK, PIK3CA, PIP4K2A, PIP4K2B, PIP5K1A, PITPNB, PKM, PKN1, PLIN3, PLPP3, PLPP6, PLXNA3, PLXNA4, PMPCA, PNN, POLE3, POLR2H, PPIA, PPME1, PPP1R12A, PPP1R14B, PPP2R2D, PPP6C, PRCP, PRDX1, PRDX2, PREB, PRKCSH, PRNP, PRPF39, PRPSAP1, PRPSAP2, PRR36, PRRT2, PSAT1, PSMD10, PSMF1, PTCD3, PTGES3, PTK7, PTMA, PTMS, PTN, PTPA, PTPRD, QDPR, QSOX2, RAB11B, RAB1A, RAB2B, RAB30, RAB31, RAB39B, RAB3GAP2, RAB8A, RABEP1, RAC3, RACGAP1, RAN, RANBP1, RBM25, RBM42, RBMX, RCC2, RCN1, RDH13, REEP1, REEP2, RFC5, RFTN1, RHOA, RHOB, RNF126, RNF25, RNPS1, ROMO1, RPL10A, RPL12, RPL13, RPL15, RPL18, RPL19, RPL21, RPL23A, RPL24, RPL26, RPL26L1, RPL28, RPL29, RPL3, RPL30, RPL32, RPL34, RPL35, RPL35A, RPL36, RPL36A, RPL36AL, RPL37A, RPL4, RPL6, RPL7, RPL7A, RPL8, RPL9, RPLP0, RPS10, RPS11, RPS14, RPS15, RPS17, RPS18, RPS19, RPS2, RPS20, RPS21, RPS23, RPS24, RPS25, RPS26, RPS27A, RPS29, RPS3A, RPS4X, RPS6, RPS7, RPS9, RRAGC, RTF1, RTN1, RTN4, SACS, SAE1, SAFB, SARNP, SCAMP1, SCAMP3, SCRIB, SDC1, SDC2, SDC3, SEC11A, SEC13, SEC31A, SEC61B, SEPTIN8, SERBP1, SERINC1, SET, SF1, SF3A2, SF3B4, SF3B5, SFPQ, SH3BGRL3, SKP1, SLC22A23, SLC25A11, SLC25A12, SLC25A4, SLC25A6, SLC2A1, SLC35A4, SLC39A10, SLC39A6, SLC44A2, SLIT1, SLK, SMARCD1, SMIM13, SNAPIN, SNRNP27, SNRNP70, SNRPD1, SNRPD3, SNX3, SOD2, SOX2, SQLE, SRP54, SRRM2, SRSF2, SRSF4, SRSF6, SSR3, SSRP1, SSU72, STAU2, STIP1, STMN1, STOML2, STRN4, STT3B, STUB1, STX17, SUB1, SUCLG1, SUGP2, SUMF2, SUMO2, SUPT16H, SURF1, TAF15, TBC1D10B, TBC1D15, TBCA, TBCB, TCERG1, TCF20, TCOF1, TELO2, TEX10, THOC1, THOC5, THOC6, THY1, TIA1, TIMCC, TIMM50, TIMM8A, TM9SF2, TMED2, TMED5, TMED7, TMED9, TMEFF1, TMEM11, TMEM35A, TMEM41B, TMEM97, TMPO, TMSB10, TNC, TNPO2, TOMM22, TP53BP1, TPD52L2, TPI1, TPM4, TRA2A, TRAPPC1, TRIP13, TRUB1, TSNAX, TSPAN14, TUBGCP2, TXN, TXNDC12, TXNRD2, UBA3, UBA52, UBE2N, UBE2O, UBE2V1, UBR5, UBR7, UBXN4, UCHL1, UFM1, UQCRC2, URI1, USP11, VAMP2, VANGL2, VAPA, VAT1L, VCAN, VIM, VMA21, VPS18, VPS33A, VPS33B, VPS8, WBP2, WDR1, WDR48, WDR82, XIAP, XPNPEP1, YBX1, YWHAB, YWHAE, YWHAG, YWHAZ, ZC2HC1A, ZMYM3, ZMYND8, ZNF292, ZNF318, ZNF326, ZNF428, ZNF512, ZNF638, ZRANB2, ZZEF1

Column: 44320_2024_37_MOESM5_ESM.xlsx-IP-MS-genes
Genes (7): EEF1A1, GTF3C3, PAF1, PCBP1, RPL3, TRAP1, VIM

Column: 44320_2024_37_MOESM6_ESM.xlsx-Rab5A-GTP-genes
Genes (467): AARS1, ABCE1, ABCF1, ABHD10, ACAT1, ACIN1, ACLY, ACOX1, ACTG1, ACTN4, ACTR1A, ADA, ADD1, AFDN, AGA, AGK, AGPS, AHCY, ALDH18A1, ALDH1A2, ALDH2, ALDH7A1, ANP32A, ANXA11, ANXA6, AP2M1, AP3B1, AP3S1, ARF1, ARL6IP1, ARPC2, ATP5MF, ATP6V1A, ATP6V1B2, ATXN10, BASP1, BCAS2, BCLAF1, BLVRA, BRD4, BROX, BTF3, CACYBP, CAMK2G, CAND1, CAPN1, CBX3, CCAR1, CCT2, CCT3, CCT6A, CCT7, CCT8, CD2BP2, CDC23, CDK5RAP3, CEP43, CFAP20, CHD4, CHMP4B, CKAP5, CLIC1, CLTA, CLTC, COPA, COPB1, COPG1, COPS4, COPS7A, CORO1B, COX4I1, CPNE1, CPNE3, CREG1, CRKL, CS, CSE1L, CSTF3, CTH, CTSD, CYRIB, DARS1, DBI, DCTN2, DDAH1, DDX1, DDX20, DDX21, DDX39A, DDX39B, DDX3X, DDX41, DDX54, DEK, DHX15, DHX37, DIDO1, DNAJA2, DNAJC8, DNMT1, DNPEP, DPY30, DRG1, DYNC1H1, DYNC1LI1, ECPAS, EEF1A1, EEF1D, EEF1G, EEF2, EFTUD2, EI24, EIF2S3, EIF3A, EIF3C, EIF3E, EIF3F, EIF3G, EIF3I, EIF3M, EIF4A1, EIF4B, EIF5, EMC10, EMG1, ENAH, ENO1, ENO2, EPPK1, EPRS1, ERO1A, EXOSC10, EXOSC6, EZR, FANCI, FASN, FBXL18, FDPS, FH, FLAD1, FLNB, FLNC, FTO, FTSJ3, FUBP1, FUBP3, G3BP1, G3BP2, GANAB, GAPDH, GART, GCN1, GDI1, GEMIN2, GLOD4, GLRX3, GMDS, GMPR2, GNL3, GSPT1, GSTP1, GTF3C3, H2AC4, HBS1L, HDGF, HDGFL2, HDLBP, HEATR3, HEXA, HK1, HLA-C, HM13, HMGB1, HMGB3, HNRNPA1, HNRNPA2B1, HNRNPC, HNRNPF, HNRNPH1, HNRNPH2, HNRNPK, HNRNPR, HNRNPU, HPF1, HSD17B10, HSD17B4, HSP90AA1, HSP90AB1, HSP90B1, HSPA1A, HSPA4, HSPA5, HSPA8, HSPA9, HSPBP1, HSPD1, HTATSF1, IARS1, IFT27, ILF2, ILF3, IMMT, IMPDH2, INTS4, IPO4, IPO5, IPO7, IQGAP1, KDM3B, KIF5B, KPNB1, KTN1, KYAT3, LGMN, LRPPRC, LRRC40, LRRC47, LSM4, LSM7, LUC7L2, LUC7L3, MAP2K1, MARS1, MCM4, MDN1, MED23, MIF, MRPL49, MSN, MTAP, MTHFD1, MTREX, MYH10, MYH9, MYO6, N4BP1, NAA15, NAGK, NAP1L1, NAP1L4, NARS1, NASP, NCAPD2, NONO, NPEPPS, NPLOC4, NRBP1, NT5C2, NTMT1, NUCLEOLIN, NXN, OCLN, OGDH, ORC5, OSBP, PA2G4, PABPC1, PAFAH1B1, PAFAH1B2, PARK7, PARP1, PCBP1, PCBP2, PCK2, PCNA, PDCD5, PDCD6, PDIA3, PDIA4, PDS5A, PFAS, PFDN5, PGAM1, PHB1, PHF3, PHGDH, PIN1, PKM, PODXL2, PPA1, PPIA, PPP1R8, PPP2CA, PPP5C, PRC1, PRDX1, PRDX2, PRDX3, PRDX4, PRDX5, PREP, PRIM1, PRKDC, PRMT1, PRPF31, PRPF38B, PRPF40A, PRPF8, PRRC2C, PSMA5, PSMA7, PSMB5, PSMC2, PSMC3, PSMC6, PSMD1, PSMD11, PSMD12, PSMD2, PSMD7, PSMG3, PSPC1, PTBP1, PTGES3, PTK2, PTPA, PTPN11, PUF60, PUM1, PUM3, PWP1, PYCR2, RAB25, RAD9A, RAN, RANBP1, RBBP9, RBM26, RCC1, RCN1, RCN2, RDX, RECQL, RIOX2, RNPEP, ROCK2, RPA2, RPA3, RPL10, RPL23A, RPL3, RPL36, RPL5, RPL6, RPLP1, RPLP2, RPN1, RPS12, RPS16, RPS17, RPS19, RPS20, RPS26, RPS3, RPS3A, RPS5, RPS6, RPSA, RRM1, RRS1, RUVBL1, SAFB2, SARS1, SCLY, SEC24C, SEC61A1, SERBP1, SF3A1, SF3B1, SF3B2, SFPQ, SLC25A5, SMARCC1, SMARCE1, SMC2, SMC3, SMC4, SMG1, SMU1, SND1, SNRPC, SNRPE, SNU13, SOD2, SORD, SPTAN1, SPTBN1, SRM, SRP14, SRP68, SRR, SRSF7, SSB, ST13, STIP1, STK26, STRAP, SUPT5H, SUPT6H, SYNCRIP, TAF15, TAGLN2, TARS1, TBC1D4, TBCB, TBCE, TBL2, TFRC, THOC2, THOC6, THRAP3, TIGAR, TIMM8A, TK1, TKT, TM9SF3, TMPO, TNPO2, TNPO3, TPI1, TPR, TRAP1, TRIM28, TRIP13, TRMT2A, TRRAP, TSNAX, TUBB, TUBB2A, TUBB4B, TUBB6, TUBGCP2, TWF2, U2SURP, UAP1, UBA1, UBA3, UBE2I, UBE2S, UBQLN1, UBR4, UCHL1, UCHL3, UNC45A, UROD, USP14, USP39, USP5, USP7, VIM, VIPAS39, VPS35L, VTA1, WAPL, WASHC4, XPO5, XPO7, XRCC5, XRCC6, XRN2, YARS1, YARS2, YBX1, YWHAE, YWHAZ, ZC3HAV1, ZRANB2

Column: 44320_2024_37_MOESM6_ESM.xlsx-Rab5A-GTP-all_genes
Genes (465): AARS1, ABCE1, ABCF1, ABHD10, ACAT1, ACIN1, ACLY, ACOX1, ACTG1, ACTN4, ACTR1A, ADA, ADD1, AFDN, AGA, AGK, AGPS, AHCY, ALDH18A1, ALDH1A2, ALDH2, ALDH7A1, ANP32A, ANXA11, ANXA6, AP2M1, AP3B1, AP3S1, ARF1, ARL6IP1, ARPC2, ATP5MF, ATP6V1A, ATP6V1B2, ATXN10, BASP1, BCAS2, BCLAF1, BLVRA, BRD4, BROX, BTF3, CACYBP, CAMK2G, CAND1, CAPN1, CBX3, CCAR1, CCT2, CCT3, CCT6A, CCT7, CCT8, CD2BP2, CDC23, CDK5RAP3, CEP43, CFAP20, CHD4, CHMP4B, CKAP5, CLIC1, CLTA, CLTC, COPA, COPB1, COPG1, COPS4, COPS7A, CORO1B, COX4I1, CPNE1, CPNE3, CREG1, CRKL, CS, CSE1L, CSTF3, CTH, CTSD, CYRIB, DARS1, DBI, DCTN2, DDAH1, DDX1, DDX20, DDX21, DDX39A, DDX39B, DDX3X, DDX41, DDX54, DEK, DHX15, DHX37, DIDO1, DNAJA2, DNAJC8, DNMT1, DNPEP, DPY30, DRG1, DYNC1H1, DYNC1LI1, ECPAS, EEF1A1, EEF1D, EEF1G, EEF2, EFTUD2, EI24, EIF2S3, EIF3A, EIF3C, EIF3E, EIF3F, EIF3G, EIF3I, EIF3M, EIF4A1, EIF4B, EIF5, EMC10, EMG1, ENAH, ENO1, ENO2, EPPK1, EPRS1, ERO1A, EXOSC10, EXOSC6, EZR, FANCI, FASN, FBXL18, FDPS, FH, FLAD1, FLNB, FLNC, FTO, FTSJ3, FUBP1, FUBP3, G3BP1, G3BP2, GANAB, GAPDH, GART, GCN1, GDI1, GEMIN2, GLOD4, GLRX3, GMDS, GMPR2, GNL3, GSPT1, GSTP1, GTF3C3, HBS1L, HDGF, HDGFL2, HDLBP, HEATR3, HEXA, HK1, HLA-C, HM13, HMGB1, HMGB3, HNRNPA1, HNRNPA2B1, HNRNPC, HNRNPF, HNRNPH1, HNRNPH2, HNRNPK, HNRNPR, HNRNPU, HPF1, HSD17B10, HSD17B4, HSP90AA1, HSP90AB1, HSP90B1, HSPA4, HSPA5, HSPA8, HSPA9, HSPBP1, HSPD1, HTATSF1, IARS1, IFT27, ILF2, ILF3, IMMT, IMPDH2, INTS4, IPO4, IPO5, IPO7, IQGAP1, KDM3B, KIF5B, KPNB1, KTN1, KYAT3, LGMN, LRPPRC, LRRC40, LRRC47, LSM4, LSM7, LUC7L2, LUC7L3, MAP2K1, MARS1, MCM4, MDN1, MED23, MIF, MRPL49, MSN, MTAP, MTHFD1, MTREX, MYH10, MYH9, MYO6, N4BP1, NAA15, NAGK, NAP1L1, NAP1L4, NARS1, NASP, NCAPD2, NONO, NPEPPS, NPLOC4, NRBP1, NT5C2, NTMT1, NUCLEOLIN, NXN, OCLN, OGDH, ORC5, OSBP, PA2G4, PABPC1, PAFAH1B1, PAFAH1B2, PARK7, PARP1, PCBP1, PCBP2, PCK2, PCNA, PDCD5, PDCD6, PDIA3, PDIA4, PDS5A, PFAS, PFDN5, PGAM1, PHB1, PHF3, PHGDH, PIN1, PKM, PODXL2, PPA1, PPIA, PPP1R8, PPP2CA, PPP5C, PRC1, PRDX1, PRDX2, PRDX3, PRDX4, PRDX5, PREP, PRIM1, PRKDC, PRMT1, PRPF31, PRPF38B, PRPF40A, PRPF8, PRRC2C, PSMA5, PSMA7, PSMB5, PSMC2, PSMC3, PSMC6, PSMD1, PSMD11, PSMD12, PSMD2, PSMD7, PSMG3, PSPC1, PTBP1, PTGES3, PTK2, PTPA, PTPN11, PUF60, PUM1, PUM3, PWP1, PYCR2, RAB25, RAD9A, RAN, RANBP1, RBBP9, RBM26, RCC1, RCN1, RCN2, RDX, RECQL, RIOX2, RNPEP, ROCK2, RPA2, RPA3, RPL10, RPL23A, RPL3, RPL36, RPL5, RPL6, RPLP1, RPLP2, RPN1, RPS12, RPS16, RPS17, RPS19, RPS20, RPS26, RPS3, RPS3A, RPS5, RPS6, RPSA, RRM1, RRS1, RUVBL1, SAFB2, SARS1, SCLY, SEC24C, SEC61A1, SERBP1, SF3A1, SF3B1, SF3B2, SFPQ, SLC25A5, SMARCC1, SMARCE1, SMC2, SMC3, SMC4, SMG1, SMU1, SND1, SNRPC, SNRPE, SNU13, SOD2, SORD, SPTAN1, SPTBN1, SRM, SRP14, SRP68, SRR, SRSF7, SSB, ST13, STIP1, STK26, STRAP, SUPT5H, SUPT6H, SYNCRIP, TAF15, TAGLN2, TARS1, TBC1D4, TBCB, TBCE, TBL2, TFRC, THOC2, THOC6, THRAP3, TIGAR, TIMM8A, TK1, TKT, TM9SF3, TMPO, TNPO2, TNPO3, TPI1, TPR, TRAP1, TRIM28, TRIP13, TRMT2A, TRRAP, TSNAX, TUBB, TUBB2A, TUBB4B, TUBB6, TUBGCP2, TWF2, U2SURP, UAP1, UBA1, UBA3, UBE2I, UBE2S, UBQLN1, UBR4, UCHL1, UCHL3, UNC45A, UROD, USP14, USP39, USP5, USP7, VIM, VIPAS39, VPS35L, VTA1, WAPL, WASHC4, XPO5, XPO7, XRCC5, XRCC6, XRN2, YARS1, YARS2, YBX1, YWHAE, YWHAZ, ZC3HAV1, ZRANB2

Column: 44320_2024_37_MOESM6_ESM.xlsx-Rab5A-GDP-genes
Genes (287): ACADM, ACLY, ACO2, ACOX1, ACTG1, ACTN1, ACTN4, ADK, ALDH7A1, ANP32A, AP3B1, ARPC3, ARPC4, ATIC, ATP1A2, ATP5F1B, ATP5PB, ATP5PD, ATXN10, BCCIP, CALM1, CANX, CAPRIN1, CAPZB, CBR1, CCT7, CCT8, CD2BP2, CD59, CD99, CDC42, CDC73, CEP43, CFL2, CHMP4B, CKAP5, CKB, CLTC, CLUH, CMPK1, CNDP2, COPA, COPB1, COPG1, COPS4, COPS7A, CPNE1, CPNE2, CPNE3, CS, CSNK2B, CSTF3, CTPS1, CYRIB, DBT, DDX1, DDX20, DHX15, DHX29, DHX8, DHX9, DIDO1, DIS3, DNAJA1, DNAJA2, DNAJC8, DNM1L, DPY30, DYNC1H1, DYNC1I2, DYNC1LI1, EDC4, EEF1A1, EEF1D, EEF2, EFTUD2, EI24, EIF2S1, EIF2S3, EIF3A, EIF3F, EIF3L, EIF6, ENO1, ENSA, ENY2, ERP29, EXOSC10, FANCD2, FANCI, FASN, FIP1L1, FKBP10, FKBP4, FLNB, FTO, FUBP1, G3BP1, GAPDH, GART, GDI1, GLO1, GM2A, GPI, GPS1, GSTP1, GTF3C4, HBS1L, HDAC2, HDLBP, HK2, HM13, HMGCS1, HNRNPA1, HNRNPA2B1, HNRNPD, HNRNPDL, HSD17B10, HSP90AA1, HSP90AB1, HSP90B1, HSPA1A, HSPA5, HSPA9, HSPD1, HSPH1, IARS1, IDE, ILF2, ILF3, IMMT, IMPDH2, IPO5, IQGAP1, KHDRBS1, KPNB1, LAP3, LARP7, LARS1, LDHB, LGMN, LMAN2, LRPPRC, LRRC47, LSM4, LSM7, LYAR, MANF, MAP2K1, MCM2, MCM4, MCM7, MED23, MIF, MRPS16, MYH9, N4BP1, NAA15, NARS1, NHP2, NME2, NOC4L, NOMO2, NPEPPS, NT5C2, NT5DC1, NUCLEOLIN, OCLN, P4HB, PAFAH1B2, PARP1, PATL1, PCBP1, PCK2, PDCD6, PDHB, PDIA3, PDIA4, PDIA6, PFAS, PFDN5, PFN1, PFN2, PGRMC1, PLS3, PNPT1, POU2F1, PPA1, PPP1CA, PPP1R14B, PRDX1, PRDX2, PRDX3, PRDX4, PRDX6, PRKRA, PRPF31, PRPF4, PRPF8, PSMA5, PSMB4, PSMC6, PSMD1, PSMD4, PSME3, PSPC1, PTPA, PYCR2, RAB5C, RACK1, RAD9A, RANBP1, RANGAP1, RCN2, RECQL, RNPEP, ROCK2, RPL3, RPL31, RPL4, RPL6, RPLP1, RPLP2, RPS12, RPS17, RPS7, RRS1, RUVBL1, SARS1, SEC23A, SERBP1, SF3A1, SF3B1, SF3B3, SLC1A5, SLC25A17, SLC25A4, SLIRP, SMARCB1, SMARCC1, SMC4, SNRNP200, SNRPB2, SPART, SPTAN1, SPTBN1, SRP14, SRSF4, STAT1, STIP1, STRAP, SYMPK, SYNCRIP, TBC1D4, TBCB, TBCD, THOC2, THRAP3, TIGAR, TK1, TLN1, TMEM109, TMPO, TUBA1C, TUBB, TUBB2A, TUBB4B, TUBB6, TWF2, UBA1, UBA3, UBE2I, UBE2S, UCHL5, UNC45A, USP14, USP39, VCL, VCP, VIM, WARS1, WASHC4, XRCC6, XRN2, YLPM1, YWHAE, ZC3HAV1

Column: 44320_2024_37_MOESM6_ESM.xlsx-Rab5A-GDP-all_genes
Genes (285): ACADM, ACLY, ACO2, ACOX1, ACTG1, ACTN1, ACTN4, ADK, ALDH7A1, ANP32A, AP3B1, ARPC3, ARPC4, ATIC, ATP1A2, ATP5F1B, ATP5PB, ATP5PD, ATXN10, BCCIP, CANX, CAPRIN1, CAPZB, CBR1, CCT7, CCT8, CD2BP2, CD59, CD99, CDC42, CDC73, CEP43, CFL2, CHMP4B, CKAP5, CKB, CLTC, CLUH, CMPK1, CNDP2, COPA, COPB1, COPG1, COPS4, COPS7A, CPNE1, CPNE2, CPNE3, CS, CSNK2B, CSTF3, CTPS1, CYRIB, DBT, DDX1, DDX20, DHX15, DHX29, DHX8, DHX9, DIDO1, DIS3, DNAJA1, DNAJA2, DNAJC8, DNM1L, DPY30, DYNC1H1, DYNC1I2, DYNC1LI1, EDC4, EEF1A1, EEF1D, EEF2, EFTUD2, EI24, EIF2S1, EIF2S3, EIF3A, EIF3F, EIF3L, EIF6, ENO1, ENSA, ENY2, ERP29, EXOSC10, FANCD2, FANCI, FASN, FIP1L1, FKBP10, FKBP4, FLNB, FTO, FUBP1, G3BP1, GAPDH, GART, GDI1, GLO1, GM2A, GPI, GPS1, GSTP1, GTF3C4, HBS1L, HDAC2, HDLBP, HK2, HM13, HMGCS1, HNRNPA1, HNRNPA2B1, HNRNPD, HNRNPDL, HSD17B10, HSP90AA1, HSP90AB1, HSP90B1, HSPA5, HSPA9, HSPD1, HSPH1, IARS1, IDE, ILF2, ILF3, IMMT, IMPDH2, IPO5, IQGAP1, KHDRBS1, KPNB1, LAP3, LARP7, LARS1, LDHB, LGMN, LMAN2, LRPPRC, LRRC47, LSM4, LSM7, LYAR, MANF, MAP2K1, MCM2, MCM4, MCM7, MED23, MIF, MRPS16, MYH9, N4BP1, NAA15, NARS1, NHP2, NME2, NOC4L, NOMO2, NPEPPS, NT5C2, NT5DC1, NUCLEOLIN, OCLN, P4HB, PAFAH1B2, PARP1, PATL1, PCBP1, PCK2, PDCD6, PDHB, PDIA3, PDIA4, PDIA6, PFAS, PFDN5, PFN1, PFN2, PGRMC1, PLS3, PNPT1, POU2F1, PPA1, PPP1CA, PPP1R14B, PRDX1, PRDX2, PRDX3, PRDX4, PRDX6, PRKRA, PRPF31, PRPF4, PRPF8, PSMA5, PSMB4, PSMC6, PSMD1, PSMD4, PSME3, PSPC1, PTPA, PYCR2, RAB5C, RACK1, RAD9A, RANBP1, RANGAP1, RCN2, RECQL, RNPEP, ROCK2, RPL3, RPL31, RPL4, RPL6, RPLP1, RPLP2, RPS12, RPS17, RPS7, RRS1, RUVBL1, SARS1, SEC23A, SERBP1, SF3A1, SF3B1, SF3B3, SLC1A5, SLC25A17, SLC25A4, SLIRP, SMARCB1, SMARCC1, SMC4, SNRNP200, SNRPB2, SPART, SPTAN1, SPTBN1, SRP14, SRSF4, STAT1, STIP1, STRAP, SYMPK, SYNCRIP, TBC1D4, TBCB, TBCD, THOC2, THRAP3, TIGAR, TK1, TLN1, TMEM109, TMPO, TUBA1C, TUBB, TUBB2A, TUBB4B, TUBB6, TWF2, UBA1, UBA3, UBE2I, UBE2S, UCHL5, UNC45A, USP14, USP39, VCL, VCP, VIM, WARS1, WASHC4, XRCC6, XRN2, YLPM1, YWHAE, ZC3HAV1

Column: 44320_2024_37_MOESM6_ESM.xlsx-Rab2A-GTP-genes
Genes (425): AARS1, AASS, ABAT, ABCE1, ABHD10, ACACA, ACAD9, ACAT1, ACAT2, ACBD3, ACOX1, ACP1, ACTR1A, ADI1, AFG2B, AGL, AGPS, AHCY, AK2, AKR1B1, ALDOA, ANXA11, ANXA5, ANXA6, AP2M1, APEX1, APMAP, ARF1, ARHGDIA, ARL2BP, ARL8B, ARPC2, ARPC4, ASS1, ATG7, ATIC, ATP5F1A, ATP5F1B, ATP5PO, ATP6V0D1, ATP6V1A, ATXN10, BAIAP2L1, BTAF1, BTF3, C1QBP, CALR, CAND2, CANX, CAPRIN1, CAPZA1, CCAR1, CCT2, CCT4, CCT5, CCT6A, CCT7, CCT8, CDC73, CFAP20, CFL2, CHD4, CKAP5, CKB, CKMT1A, CLTC, CNOT9, CNP, CNPY2, COPA, COPB2, COPG2, COPS4, COPS7A, COTL1, CPNE1, CPNE3, CPOX, CPSF1, CPSF3, CRYZL1, CS, CSTB, CSTF3, CTH, CTNNBL1, CTPS2, CUL4B, CWC27, CYRIB, DAP3, DARS1, DCTPP1, DDB1, DDOST, DDX1, DDX17, DDX19A, DDX39B, DDX5, DDX54, DENR, DHX37, DHX9, DIMT1, DNAJA2, DNAJC10, DNAJC8, DNPEP, DRG1, DSG2, DYNC1H1, DYNC1I2, EEF1A1, EEF1D, EEF1G, EIF2AK2, EIF3A, EIF3B, EIF3C, EIF3G, EIF3M, EIF4A1, EIF4G1, EIF5A, ELP4, ENAH, ENO1, ENY2, ERH, ETF1, ETFB, EZR, FASN, FHL1, FKBP10, FKBP4, FLNA, FLNB, FNTA, FSCN1, FTO, FTSJ3, FUBP1, GAPDH, GARS1, GCAT, GCLM, GCN1, GCSH, GDI2, GEMIN2, GLO1, GLOD4, GLRX3, GM2A, GMPR2, GMPS, GNB2, GPI, GPS1, GRWD1, GSS, GSTM2, GSTM3, GSTP1, GTF2I, GTPBP1, H2AC4, HADHB, HCFC1, HDGF, HK1, HMGB1, HMGN5, HNRNPA1, HNRNPA1L2, HNRNPA2B1, HNRNPH1, HNRNPK, HNRNPM, HNRNPR, HNRNPU, HSD17B12, HSP90AA1, HSP90AB1, HSPA1A, HSPA4, HSPA8, HSPA9, HSPD1, HSPE1, HTATSF1, HTT, HUWE1, HYOU1, IARS1, ILF2, ILF3, IMPDH1, IPO11, IPO4, IPO5, IPO7, IPO8, IQGAP1, JMJD6, KHDRBS1, KPNA2, KPNB1, KYAT3, LAMTOR4, LARS1, LDHB, LRRC47, LRRC59, LTA4H, LYPLA1, MARS1, MCM4, MCTS1, MDH1, MDH2, MDN1, MESD, MIF, MRPL10, MSH6, MTAP, MTHFD1, MTREX, MYBBP1A, MYH10, MYH9, MYL12A, NAA15, NAA35, NACA, NAP1L4, NARS1, NAT10, NCKAP1, NHLRC2, NME1, NOC4L, NONO, NOP58, NOP9, NPM1, NSUN2, NT5C2, NT5DC1, NUCLEOLIN, NUDT5, NUP50, NUP93, NUP98, NXN, OAT, PABPC1, PARK7, PARP1, PCBP1, PCBP2, PCMT1, PDCD5, PDCD6IP, PDIA3, PDIA4, PDIA5, PDXP, PEBP1, PES1, PFN1, PGAM1, PGK1, PHF3, PHGDH, PKM, PLS3, PMM2, POR, PPA1, PPA2, PPIH, PPP2CA, PRDX1, PRDX2, PRDX3, PRDX4, PRKAR1A, PRKDC, PRMT1, PRPF31, PRPF38B, PRPF8, PRRC1, PSMB1, PSMB3, PSMB4, PSMC6, PSMD1, PSMD11, PSMD12, PSMD14, PSMD3, PSMD6, PSMD7, PSME3, PTPA, PTPN11, PTRHD1, PUM3, PWP1, RAB2B, RAD9A, RAN, RANBP1, RAP1GDS1, RARS1, RBBP4, RBM25, RBM26, RCN2, REXO2, RFC2, RPL18, RPL3, RPL36A, RPL38, RPL4, RPL7A, RPL8, RPLP0, RPLP1, RPLP2, RPS12, RPS16, RPS18, RPS2, RPS21, RPS26, RPS3A, RPS5, RSU1, RTCB, RTRAF, RWDD1, SAR1A, SARS1, SCFD1, SEC61A1, SELENBP1, SEPTIN2, SERBP1, SF3A1, SF3A2, SF3B1, SFPQ, SHMT2, SKP1, SMARCB1, SMU1, SND1, SNRNP200, SPTAN1, SRP19, SRP72, SRSF1, SRSF11, SRSF3, SRSF6, STRAP, SURF4, TAF15, TAGLN2, TARDBP, TARS1, TBL1X, TCERG1, TFG, THRAP3, TIPRL, TKT, TLN1, TMED5, TNPO3, TOMM34, TPI1, TPT1, TRIP13, TRMT1L, TTLL12, TUBA1C, TUBB, TUBB2A, TUBB4B, TUBB6, TXLNA, TXNDC5, U2AF2, UBA1, UBA3, UBAP2L, UBE2I, UBE2S, UBR4, UCHL1, UGDH, VCP, VIM, VPS35, VPS45, VTA1, WASHC4, WASHC5, WRNIP1, XPO1, XPO5, XPOT, XRCC5, XRCC6, YARS2, YBX1, YWHAE

Column: 44320_2024_37_MOESM6_ESM.xlsx-Rab2A-GTP-all_genes
Genes (423): AARS1, AASS, ABAT, ABCE1, ABHD10, ACACA, ACAD9, ACAT1, ACAT2, ACBD3, ACOX1, ACP1, ACTR1A, ADI1, AFG2B, AGL, AGPS, AHCY, AK2, AKR1B1, ALDOA, ANXA11, ANXA5, ANXA6, AP2M1, APEX1, APMAP, ARF1, ARHGDIA, ARL2BP, ARL8B, ARPC2, ARPC4, ASS1, ATG7, ATIC, ATP5F1A, ATP5F1B, ATP5PO, ATP6V0D1, ATP6V1A, ATXN10, BAIAP2L1, BTAF1, BTF3, C1QBP, CALR, CAND2, CANX, CAPRIN1, CAPZA1, CCAR1, CCT2, CCT4, CCT5, CCT6A, CCT7, CCT8, CDC73, CFAP20, CFL2, CHD4, CKAP5, CKB, CKMT1A, CLTC, CNOT9, CNP, CNPY2, COPA, COPB2, COPG2, COPS4, COPS7A, COTL1, CPNE1, CPNE3, CPOX, CPSF1, CPSF3, CRYZL1, CS, CSTB, CSTF3, CTH, CTNNBL1, CTPS2, CUL4B, CWC27, CYRIB, DAP3, DARS1, DCTPP1, DDB1, DDOST, DDX1, DDX17, DDX19A, DDX39B, DDX5, DDX54, DENR, DHX37, DHX9, DIMT1, DNAJA2, DNAJC10, DNAJC8, DNPEP, DRG1, DSG2, DYNC1H1, DYNC1I2, EEF1A1, EEF1D, EEF1G, EIF2AK2, EIF3A, EIF3B, EIF3C, EIF3G, EIF3M, EIF4A1, EIF4G1, EIF5A, ELP4, ENAH, ENO1, ENY2, ERH, ETF1, ETFB, EZR, FASN, FHL1, FKBP10, FKBP4, FLNA, FLNB, FNTA, FSCN1, FTO, FTSJ3, FUBP1, GAPDH, GARS1, GCAT, GCLM, GCN1, GCSH, GDI2, GEMIN2, GLO1, GLOD4, GLRX3, GM2A, GMPR2, GMPS, GNB2, GPI, GPS1, GRWD1, GSS, GSTM2, GSTM3, GSTP1, GTF2I, GTPBP1, HADHB, HCFC1, HDGF, HK1, HMGB1, HMGN5, HNRNPA1, HNRNPA1L2, HNRNPA2B1, HNRNPH1, HNRNPK, HNRNPM, HNRNPR, HNRNPU, HSD17B12, HSP90AA1, HSP90AB1, HSPA4, HSPA8, HSPA9, HSPD1, HSPE1, HTATSF1, HTT, HUWE1, HYOU1, IARS1, ILF2, ILF3, IMPDH1, IPO11, IPO4, IPO5, IPO7, IPO8, IQGAP1, JMJD6, KHDRBS1, KPNA2, KPNB1, KYAT3, LAMTOR4, LARS1, LDHB, LRRC47, LRRC59, LTA4H, LYPLA1, MARS1, MCM4, MCTS1, MDH1, MDH2, MDN1, MESD, MIF, MRPL10, MSH6, MTAP, MTHFD1, MTREX, MYBBP1A, MYH10, MYH9, MYL12A, NAA15, NAA35, NACA, NAP1L4, NARS1, NAT10, NCKAP1, NHLRC2, NME1, NOC4L, NONO, NOP58, NOP9, NPM1, NSUN2, NT5C2, NT5DC1, NUCLEOLIN, NUDT5, NUP50, NUP93, NUP98, NXN, OAT, PABPC1, PARK7, PARP1, PCBP1, PCBP2, PCMT1, PDCD5, PDCD6IP, PDIA3, PDIA4, PDIA5, PDXP, PEBP1, PES1, PFN1, PGAM1, PGK1, PHF3, PHGDH, PKM, PLS3, PMM2, POR, PPA1, PPA2, PPIH, PPP2CA, PRDX1, PRDX2, PRDX3, PRDX4, PRKAR1A, PRKDC, PRMT1, PRPF31, PRPF38B, PRPF8, PRRC1, PSMB1, PSMB3, PSMB4, PSMC6, PSMD1, PSMD11, PSMD12, PSMD14, PSMD3, PSMD6, PSMD7, PSME3, PTPA, PTPN11, PTRHD1, PUM3, PWP1, RAB2B, RAD9A, RAN, RANBP1, RAP1GDS1, RARS1, RBBP4, RBM25, RBM26, RCN2, REXO2, RFC2, RPL18, RPL3, RPL36A, RPL38, RPL4, RPL7A, RPL8, RPLP0, RPLP1, RPLP2, RPS12, RPS16, RPS18, RPS2, RPS21, RPS26, RPS3A, RPS5, RSU1, RTCB, RTRAF, RWDD1, SAR1A, SARS1, SCFD1, SEC61A1, SELENBP1, SEPTIN2, SERBP1, SF3A1, SF3A2, SF3B1, SFPQ, SHMT2, SKP1, SMARCB1, SMU1, SND1, SNRNP200, SPTAN1, SRP19, SRP72, SRSF1, SRSF11, SRSF3, SRSF6, STRAP, SURF4, TAF15, TAGLN2, TARDBP, TARS1, TBL1X, TCERG1, TFG, THRAP3, TIPRL, TKT, TLN1, TMED5, TNPO3, TOMM34, TPI1, TPT1, TRIP13, TRMT1L, TTLL12, TUBA1C, TUBB, TUBB2A, TUBB4B, TUBB6, TXLNA, TXNDC5, U2AF2, UBA1, UBA3, UBAP2L, UBE2I, UBE2S, UBR4, UCHL1, UGDH, VCP, VIM, VPS35, VPS45, VTA1, WASHC4, WASHC5, WRNIP1, XPO1, XPO5, XPOT, XRCC5, XRCC6, YARS2, YBX1, YWHAE
